Paper: PMC12765439
Gene lists read by software from the paper's tables and supplementary files (Rummagene). Names were converted to human gene symbols, whatever the organism studied; row order is not kept.

Column: main.nxml-Table_3-Gene_Name
Genes (31): ACTB, ADIPOQ, ALDOB, ATP1A2, CRH, CRHR1, CRHR2, CYP11A1, CYP21A2, DGKZ, DIO1, DIO2, DIO3, FASN, GAPDH, GHRH, HSD3B2, HSPA1A, LIPE, MC2R, NPY, POMC, PPARA, STAR, TBC1D8, TG, TPO, TRH, TRHR, TSHR, UCP3
